Source: Rummagene, which extracts columns of genes from supplementary tables. Genes are given as human symbols even where the study used another organism, and not in the table's order.

Genes (20): CHI3L1, DYRK1B, GAS7, HEPH, HYDIN, INSR, ITIH5, LPL, MACROH2A2, MID2, MLXIPL, MYH2, NDN, PCK1, PLA2G2A, PLPP4, RCAN2, RELN, ROR2, SGCD
Column: main.nxml--Unnamed_0
Caption: the top differentially expressed genes, we selected 20 genes for technical and biological validations (**Table 1**)  Validation and Filtering of Candidate Genes for Further Studies among 20 Top-Ranked Differentially Expressed TranscriptsRNA-SeqM(ds)/WTGene SymbolGAS7CHI3L1HEPHNDNH2AFY2MID2RCAN2RELNSGCDROR2MYH2ITIH5HYDINPCK1MLXIPLPLA2G2APPAPDC1ALPLDYRK1BINSR

Paper: PMC6817687
